Gene lists read by software from the paper's tables and supplementary files (Rummagene). Names were converted to human gene symbols, whatever the organism studied; row order is not kept.

Genes (134): SLC25A52, LAMC1, FGF1, STAT1, USF3, SLITRK4, PPFIA1, FADD, ITPR1, STAU1, ELAVL4, LMO3, PPP1R12C, CCL3, FGFR2, ART1, G6PC1, SPAG5, GPRIN3, TRPV6, SLC6A1, VTI1A, CDKN3, ELOVL4, EAF2, STX3, ATP2A1, MYH1, ARK2C, SYT10, CENPC, HNF4G, RAB27B, GDPD2, MLLT3, PKP1, SLC13A4, RABEP1, PTGR2, PGM3, MPG, RIGI, LEPR, MYF5, BHMT, GAN, BAD, SLC16A9, IL6, CBLC, ZBTB32, SLC13A3, LY86, IFRD2, RAB22A, CXCR4, NRN1, PRRG3, CSMD3, LAMC2, PBX1, RASSF9, DDX5, PIP5K1C, SERPIND1, TCF4, DIRAS3, ADAM12, PAK5, JUND, PTK2, SMARCA5, KCNK1, LNP1, CLDN16, GFI1, SLC19A1, RPE, IL1A, IQCF2, SGSM2, PLEKHG2, CELA2B, SLC35D1, MBL2, PROK2, AHSP, TRMT112, PBRM1, MSTN, DSC1, CYCS, GLI3, NDUFAF1, MIA3, RNF7, IBSP, PCDH19, ARID5B, CAMK2N2, BRWD1, ATRN, HIPK4, DCLRE1C, LGI1, CRISP1, TMEM216, TRAPPC8, PEX14, USP21, REEP5, CDCA2, CDHR1, CSTB, DNAH5, PARP12, RBL2, GADD45A, PHTF1, LPXN, SELENOP, CHSY1, CLEC4E, ZIC3, ALB, TTYH1, TTC39C, LAGE3, KMT2E, RPL7L1, ETFA, BMP8B, DHTKD1, RANBP3
Column: pone.0099726.s007.docx-0-Gene_symbol
Caption: differentially expressed (P≤0.05; fold change >1.5), although none was significant after multiple testing correction (**Table S3**)  Microarray analysis of perirenal adipose tissue as a function of Callipyge genotype. (DOCX)  Click here for additional data file

Paper: PMC4061035
